Paper: PMC4016004
Gene lists read by software from the paper's tables and supplementary files (Rummagene). Names were converted to human gene symbols, whatever the organism studied; row order is not kept.

Column: pone.0096687.s002.xlsx-Subset_of_RNAi-HIV_set-Symbol
Caption: previously identified by RNAi screens. All of these 16 were tested by RNAi analysis (**Table S2**)  Genes selected for validation. Sheet 1 shows the 16 genes that were randomly drawn from the high-confidence set together with their RNAi result. Sheet 2 shows the list of genes randomly selected from the human genome together with their RNAi results.(XLSX)  Click here for additional data file
Genes (16): SMARCC1, ACTG1, CCT4, ACTB, TUBB2B, CCT8, VCP, ILF2, HNRNPC, CCT3, CLTC, XRCC5, EIF2S2, HSPA8, SMARCC2, CCT5

Column: pone.0096687.s002.xlsx-Random_genes-Symbol
Genes (46): PGAM2, BCL2A1, UNC5B, MAL2, GRAP, ING5, NAMPT, TTLL4, RNF130, GATA2, HSPA12A, AIF1, ETNPPL, SLK, GABRA4, NR0B1, BAP1, MYOCD, NAPA, ALX4, ING1, ARL6IP5, ZFP14, LDLRAD3, CLCN7, FCN3, INTS9, DYNC1LI1, APBA2, USP11, IL22, ERGIC1, HP, KRT73, TRIAP1, MMS22L, GLUD1, GALNT7, SYPL1, EXTL3, PLXNC1, MUC13, SLC25A1, TRA2A, EXOSC7, STEAP3

Column: pone.0096687.s001.xlsx-Supplementary_Table1-Symbol
Caption: proteins with RNAi phenotypes, referred to as the high-confidence RNAi-HIV set hereafter (Fig. 2B, **Table S1**)  High-confidence RNAi-HIV set. The list of 554 genes that were predicted in both RNAi- and APMS- propagation.(XLSX)  Click here for additional data file
Genes (549): RAN, TCEA3, SNW1, CD2BP2, EIF3A, RPN1, EEF1A2, SF3B6, MED9, NUP62, NUP98, TAF12, EIF4G1, XPO1, UBE2K, TOP2A, PRPF31, PSMB7, EIF3B, NOB1, PABPC4, DDX23, RPLP2, SF3B5, TRRAP, PPAN, RNMT, TRA2B, GTF2A2, SREK1, DDX55, IPO4, SUMO3, RBM14, IMPDH2, AHSA1, CLTC, HNRNPR, RPS26, TM9SF4, IDH3A, SRSF5, SF3A3, NUP155, RPL26, TUBA1B, TUBB2A, CPSF1, POLR1C, H3-3A, PSME2, CCT4, CS, H2AC20, RPS23, NUP54, RPL27, ANAPC5, NUP35, DDX39A, H2BC12L, SNRPG, NONO, POLR1E, HNRNPU, RPS19, SNRPD1, ANAPC1, CDK2, RPN2, RBM5, DDX19A, POLR2I, POLR1A, RPS15, ADRM1, RPL24, TUBA3E, HNRNPH2, MTHFD1, RNGTT, SNRPA1, RPS3A, SUB1, ATP5F1E, CCT3, PSMB2, BMS1, PSMD2, RPL6, MED4, PABPC1, DIAPH1, ERCC4, ACTB, HNRNPC, PUM3, PKM, LSM3, NFX1, DHX15, CPSF2, RPL23A, HNRNPA1, KARS1, PRPF3, RIOK2, SLC25A5, SRSF1, SNRPD2, RRM1, SRSF4, ORC1, TUBA8, EIF4A1, NAP1L1, CDC6, CDC26, AATF, SSB, NOLC1, PCF11, TUBA3C, PHB2, DDX46, RPL17, GPN3, XPOT, TAF11, RPS6, TUBA1C, CKS1B, UBE2D1, PCNA, EIF5A2, SUPT4H1, RPS5, PSMD6, SART1, MED26, KRR1, CCNH, NUP93, NUP43, GTF2H1, CDC23, USP14, VPS35, PSMD3, HNRNPA2B1, PRPF6, HNRNPA3, RPS3, UCHL3, PRPF8, ERCC6, TARS1, SEC11A, GMPS, DDX25, NUP50, SF3B2, GUK1, DHPS, ERCC2, SMARCD3, EIF4G3, HSPA1A, HNRNPM, NME1, PAPOLA, RPLP0, GTPBP4, MED7, SF3B1, RPS8, TRMT1, CDC25A, RBM28, RPL13A, MIOS, NOC2L, ATP5F1A, KPNA6, HNRNPA0, ALYREF, CDK19, CDK1, TARDBP, RPL3, CCNB1, RPL12, HMGA1, GAPDH, SRSF3, RARS1, PSMA3, RPS13, UBE2A, RPL14, H2BC3, FUS, TCEA1, DHX9, RPL10, NXF1, RPS15A, RPL9, G3BP2, SNRPE, FZR1, WDR12, IPO5, PSMB6, H2AC18, EIF4A2, RRS1, PCBP1, EIF1AY, SEC23A, RPL7, RBX1, SNU13, SYNCRIP, GNL2, NELFCD, HNRNPF, PA2G4, TUBB2B, NUP58, EIF1AX, H2BC9, RPL30, RPL10A, PSMB5, GNL3, ILF2, POLR1H, PSMC1, ELOB, ERCC3, PSMC4, NUP214, ZPR1, CYC1, RPL8, GMPPB, TPR, POLR2J, H2AZ1, DDX54, POLR3G, NELFE, RFC4, CNBP, DHX38, RPSA, PTBP1, RBM8A, PHF5A, H4C16, TAS2R5, NUP42, RPS4X, RACK1, SRSF7, PSMD12, AURKA, TXNL4A, ACTG1, SRP72, ATP6V1B2, LIG1, SRSF9, POLR2D, H2AC8, CTPS1, NUP107, STIP1, MNAT1, EIF1B, IMP3, GTF2F1, POLR2B, PSMD5, PRIM1, METTL3, MCTS1, SRSF2, RPS7, DDX56, PSMD10, H2AC13, RPS27L, ATP6V0A4, PABPN1, LSM2, PPM1G, SMARCC1, XRCC5, SMC1A, GLE1, TBCA, POLR1B, SMARCA5, PSMC3, DDX6, RPS2, CDK7, PSMB1, POLR2L, EXOSC9, POLR2E, RPL36AL, EFTUD2, YBX1, NELFB, PSMA6, LSM6, IMPDH1, SEC61A2, VCP, DARS1, DPH6, HSPA4, PSMD9, SNRPD3, RPS16, RPS28, SFPQ, RPL4, PSMA2, EIF3G, RPS18, TOP1, SSR1, SMARCC2, CLP1, H2AC6, RPS25, RPL18, NOC3L, CPSF3, TAF6, PABPC3, ATP5MF, TUBA1A, LSM5, SUPT5H, ZNF600, CDKN1B, TBP, EIF4E, NIFK, H2AC11, SMC4, GTF2H4, EXOSC2, UBA52, TUBB3, YWHAE, DDX19B, SF3B3, POLR2A, COPG2, SUPT16H, UBE2B, ISY1, NCBP1, CDC40, YME1L1, SNRNP200, RPS14, EIF2S2, H2BC15, SNRNP70, CSTF2, POLR2C, H2AC17, RPL7A, COPB2, COG3, POLR2H, TAF10, KPNA1, H2BC17, NMD3, COQ8A, H2AC14, CSE1L, HSP90AB1, PLRG1, UBB, HSPA8, BYSL, POLR1D, RBM34, ANAPC4, GFPT2, RPL31, NDUFB6, GTF2B, TUBA4A, H2AC15, RANBP1, TUBB6, RPF2, THOC7, RPL35A, PSMA7, RPL10L, DCAF13, XAB2, RPS11, BUD31, NUP88, SRSF6, PLK1, CCNB2, PSMD8, CAD, AHCY, HSPA1L, ERH, H2AC25, MAGOH, H2BC13, PSMC5, HSPA2, EEF2, TUBB8, OLA1, NELFA, TUBB, BRIX1, HNRNPK, SNRPF, RFC3, PSMA4, RRAS2, BUB3, RPL19, EIF5B, HSPD1, PSMD11, SLC25A6, RANGAP1, XRN1, RPL11, NUDT21, PSMC2, PRPF4, PSMD7, GTF2H3, PSMD1, NUP153, RPL15, PSMD13, PWP1, RPL35, EEF1A1, FARSB, PSMC6, RPL26L1, SEH1L, DDX24, RPL13, RPL3L, PRMT1, DKC1, GTF2F2, GSPT1, NCBP2, DNAJC8, PAICS, U2AF2, RPS27A, RPS17, RPS9, ATP5F1B, PSME1, POLR2K, POLR2F, PSMD14, RPS24, HSPA5, NUP205, FEN1, NUP188, NAA16, HSPA1B, SF3A1, YBX3, U2AF1, MED29, SSRP1, PSMA5, DDX3X, SNRPA, AK2, ACACA, EPRS1, IARS1, SUMO1, SNRPB2, TUBB4B, SF3B4, NUP85, PCBP2, POLR2G, PSMB4, RNPS1, RPL5, FBL, ELOC, PSMD4, GFPT1, DDX27, PSMB3, H2AC16, NOP56, CCT5, MTDH, POM121, RPS4Y1, CDK8, ISYNA1, HNRNPH1, RPL18A, MTREX, CPSF7, EXOSC4, ELL, HNRNPL, ETF1, SF3A2, PRPF19, H2AC1, DDX5, RPL23, HNRNPD, SNRPB, DNAJA2, VBP1, MRTO4, NOP58, SRSF11, H4C1, CCT8

Column: pone.0096687.s003.xlsx-Corum_Complexes-Symbol
Caption: regulation of viral transcription; and the LARC complex, which is involved in chromatin remodeling (**Table S3**)  Protein complexes involved in HIV infection. The list of predicted Corum protein complexes together with their protein subunits and biological functions. Colored complexes have been validated in follow-up RNAi experiments.(XLSX)  Click here for additional data file
Genes (562): RPL27A, DHX8, MED1, POLA2, RPS28, EIF4G1, SMARCD2, ATP5MF, FBL, DDOST, TAF5L, TOP1, SRSF7, SNRPD2, PSMD10, VIRMA, SRRT, IARS1, RAN, PSMD7, RPL21, MED21, IK, DDX39B, MED19, DCP2, RPS13, PSME2, H2AX, TOP2B, POLR2C, MED10, NASP, RPL41, RPL8, GTF2H1, AIMP2, ATP5F1D, UPF3B, CCT3, POLR2D, PSMD2, MBD2, TADA2A, RPL6, SRSF4, CACTIN, RPS4Y1, MED22, KARS1, PRPF6, MTREX, PRKDC, DPF2, CCT2, PSME1, RPL38, SF3B3, ATP5F1E, CDK1, RPL13, CCNH, MED14, CPSF6, VHL, TAF6L, ESR1, HSP90AB1, CFAP20, PSMB2, DDX23, EEF1E1, TUBB1, NPM1, MED28, GTF2E2, CTNNBL1, DHX9, CKS1B, BUD13, RPS20, TADA3, POLE3, SUPT5H, PSMD14, CDK12, CD2BP2, PPIE, PRPF8, RPL39, CDK19, ACTG1, RPL18A, THOC5, CCT4, PSMD8, MKNK1, DHX15, RPSA, GATAD2B, MED16, RPS10, NCBP2, YWHAZ, YWHAG, RPS25, MED12, NUP160, RPL23, UBA52, PPIL1, TBP, PSMA3, TUSC3, RPL23A, ATP5MG, WBP11, MED18, GTF2E1, ATP5ME, RBM25, RPLP1, RPL28, RFC1, IPO4, POLE2, HDAC2, SIN3A, MED11, RPS15, POLR2I, XAB2, RBM15, SRSF1, SF3B1, H2BC14, THOC3, EIF4A3, BRCA1, RPS5, GTF2F2, YWHAE, EXOSC2, H3-3A, MED9, LSM6, NUP155, XRN2, RPL35A, CDC23, SRSF3, RPL9, SMARCC2, HDAC1, XRCC6, EXOSC4, CCNE1, RPL13A, NCOA6, PPWD1, ANAPC10, RPL22, RPS4Y2, MED15, ATP5PO, YBX3, AQR, MED29, SNRNP70, CSTF2, PFDN2, BCAS2, RPS2, ANAPC4, BUD31, SKP2, MED30, PRPF3, MAP2K5, CCNC, EIF2S2, PDRG1, SNRNP200, RPL34, DDX17, PSMC1, PSMB4, USP33, RPS24, ACTL6A, CWC22, ELOC, HNRNPC, CSTF1, RFC4, SUPT16H, RBM39, LUC7L3, UPF2, EFTUD2, GLE1, SNRPE, SNRPA1, ASF1B, SYF2, YWHAH, PSMB7, DHX16, CDK8, POLR2J, EIF3A, POLR2E, EIF2S1, RFC3, TAF9, PSMC4, TAF10, RPL30, SMARCC1, PTBP1, NELFCD, SF3A2, NUDT21, CCT7, H2BC26, PRIM2, SMC4, TUBA4A, RPL14, STT3B, SNRPA, NCBP1, PSMC6, MED13L, MED23, RPS15A, ARID1A, H4C1, CHD4, EPRS1, EIF4E, THOC6, ZNF207, RPL4, KIF4A, SNRPG, SNRNP27, RPS3, ATP5MC1, RPL26, KMT2C, CALR, GTF2H3, LSM2, PTBP2, RPL31, SMARCA5, NXF1, RPS9, TXNL4A, CRNKL1, EIF3G, SNRPB2, GTF2B, MARK2, SF3B2, RPN2, CPSF3, TAF12, PSMB6, SKP1, CDC16, MED26, RPL36, RPS27A, PSMB3, PRMT5, ANAPC7, THOC7, SPEN, RPS23, MED7, TNPO2, XRCC5, RPL11, RPL18, YWHAQ, MT-ATP8, HIRA, NUP42, PSMB5, POLR2G, NONO, PPIL2, RPS3A, SRSF5, RFC2, SF1, PSMA7, CDC6, EIF2S3, NUP43, ISY1, SRSF11, XRN1, NUP37, RPL10A, MED25, AIMP1, GMNN, NEK9, SRSF6, SF3A3, DNMT3B, CDC5L, U2SURP, THOC1, RPS8, RPS12, POLD4, CSTF3, CDC27, ASF1A, MTA1, MED13, RPS6, RBX1, U2AF1, LARS1, ATP5IF1, LSM4, TRIR, SLU7, EIF4A1, PRPF19, POLR2L, RPS11, RPL27, DAD1, TRAF7, PPIL3, MNAT1, SMARCA4, SF3A1, PPIH, PARN, RBM8A, PSMD4, FAU, ANAPC2, CDC40, SMARCE1, RPL5, SNRPD1, DNAJC8, PPM1G, PSMD3, RPS18, ATP5PB, MED24, TUBB2B, MED4, HSPA4, RPL32, SRSF2, RPL35, ATP5F1A, RBM22, SNRPC, PSMC2, IGF2BP3, PSMC3, SNRNP40, SMU1, SMARCB1, NELFA, SSRP1, THOC2, PRPF18, HSPA5, SNRPB, MAP3K3, RPS17, GTF2H4, PRP4K, POLE, MAGT1, RFC5, PCNA, SEC13, PSMA6, USP39, ANAPC5, RPS14, PSMD11, C1QBP, CUL1, ELOB, RPLP2, SF3B4, RPLP0, PSMA2, NUP98, DDX41, POLD3, PRMT1, HAT1, ORC1, POLA1, TCP1, MED31, UPF1, EIF3I, RPL3, TRA2B, RPS26, RPL24, H2BC3, PSMD13, RPL7A, CCNB1, PSMA5, PAXBP1, ALYREF, CDK7, MED20, PSMD9, RBBP4, PLRG1, ATP5PD, HNRNPH1, PSMA1, NUP133, POLR2F, RPS19, KAT2B, RPS7, MTA2, ERCC3, RALBP1, RPL7, HNRNPF, RPA1, MED27, HSPA8, ESS2, SNU13, PSMD12, CDK2, SUPT4H1, SNRPF, PRPF40A, TUBB, POLE4, PRIM1, GSPT2, VCP, CLTC, PRPF4, TCERG1, DARS1, RPS29, HTATSF1, ACTB, SRSF9, ATP5PF, SMC2, SRRM1, MAGOH, SMNDC1, ETF1, SYMPK, RPN1, MED17, EXOSC10, ERCC2, MOV10, SRRM2, POLD1, HSP90AA1, DHX38, YWHAB, CCT8, SART1, RARS1, PRPF31, RPL36A, ACIN1, RPL19, RPL12, LSM7, POLR2A, RPL15, RPS16, RBBP5, RPS21, PSMD5, PFN1, NELFB, TFIP11, SEH1L, CPSF2, RPL10, CIRBP, EIF4G2, OPA1, RPL17, POLD2, SUPT3H, PSMC5, SMG1, WTAP, RNPS1, MFAP1, DDX5, TUBA1A, SFPQ, SNRPD3, RPL29, ATP5F1C, GTF2H2, MT-ATP6, TRRAP, LSM3, NUP107, ILF2, PTCD3, RBM17, NELFE, POLR2H, CDKN1B, PABPC1, MED8, MBD3, PSMD6, ATP5F1B, MED6, EIF3B, DDX3X, SNW1, CDC37, GTF2F1, NUP85, ANAPC1, U2AF2, CCT6A, PSMA4, ASH2L, POLR2B, GSPT1, RPS4X, PSMD1, POLR2K, CPSF1, CCT5, TOP2A, PSMB1, ILF3, RPL37, RPS27, DDX46, RPL37A
